Gene lists read by software from the paper's tables and supplementary files (Rummagene). Names were converted to human gene symbols, whatever the organism studied; row order is not kept.

Genes (15): CXCL10, EGF, FGF2, IL10, IL13, IL15, IL17A, IL2, IL22, IL3, IL4, IL5, IL6, IL7, IL9
Column: microorganisms-11-01385.pdf-2-Unnamed_0

Paper: PMC10302769
